Paper: PMC4559830
Gene lists read by software from the paper's tables and supplementary files (Rummagene). Names were converted to human gene symbols, whatever the organism studied; row order is not kept.

Column: bjc2015267a.nxml--Genes
Caption: (Table 1), which we compared with 10 normal breast tissue samples by quantitative RT–PCR (**Table 2**)  Quantitative PCR analyses of the 22 genes of interest in 120 human breast tumoursCAMSAP1L1CARSCPNE3CTSL1FAM82BGGHGINS2GPRC5AHIST1H2BKHRASLSIMPA1MMP1PTPN7PXDNSFT2D2TBC1D8TPD52ZDHHC13TNCVEGF165VEGF189VEGFA
Genes (20): CAMSAP2 CARS1 CPNE3 CTSL GGH GINS2 GPRC5A H2BC12 IMPA1 MMP1 PLAAT1 PTPN7 PXDN RMDN1 SFT2D2 TBC1D8 TNC TPD52 VEGFA ZDHHC13
